Paper: PMC7286723
Source: Rummagene, which extracts columns of genes from supplementary tables. Genes are given as human symbols even where the study used another organism, and not in the table's order.

Column: v1.xml-TABLE_VI_A-Nearby_gene_s
Genes (9): AKR1E2, DLG1, ENTPD6, FERD3L, IL33R, MRPL4, TLR1, TMEM232, WDR36
